Paper: PMC9883573
Source: Rummagene, which extracts columns of genes from supplementary tables. Genes are given as human symbols even where the study used another organism, and not in the table's order.

Column: CAM4-12-2075-s004.xlsx-Table_s-HALLMARK_EPITHELIAL_MESENCHYMAL_TRANSITION
Caption: the Molecular Signatures Database (MSigDB). 17 The complete gene list was contained in Table **S1**  Table S1  Click here for additional data file
Genes (200): ABI3BP, ACTA2, ADAM12, ANPEP, APLP1, AREG, BASP1, BDNF, BGN, BMP1, CADM1, CALD1, CALU, CAP2, CAPG, CCN1, CCN2, CD44, CD59, CDH11, CDH2, CDH6, COL11A1, COL12A1, COL16A1, COL1A1, COL1A2, COL3A1, COL4A1, COL4A2, COL5A1, COL5A2, COL5A3, COL6A2, COL6A3, COL7A1, COL8A2, COLGALT1, COMP, COPA, CRLF1, CTHRC1, CXCL1, CXCL12, CXCL6, CXCL8, DAB2, DCN, DKK1, DPYSL3, DST, ECM1, ECM2, EDIL3, EFEMP2, ELN, EMP3, ENO2, FAP, FAS, FBLN1, FBLN2, FBLN5, FBN1, FBN2, FERMT2, FGF2, FLNA, FMOD, FN1, FOXC2, FSTL1, FSTL3, FUCA1, FZD8, GADD45A, GADD45B, GAS1, GEM, GJA1, GLIPR1, GPC1, GPX7, GREM1, HTRA1, ID2, IGFBP2, IGFBP3, IGFBP4, IL15, IL32, IL6, INHBA, ITGA2, ITGA5, ITGAV, ITGB1, ITGB3, ITGB5, JUN, LAMA1, LAMA2, LAMA3, LAMC1, LAMC2, LGALS1, LOX, LOXL1, LOXL2, LRP1, LRRC15, LUM, MAGEE1, MATN2, MATN3, MCM7, MEST, MFAP5, MGP, MMP1, MMP14, MMP2, MMP3, MSX1, MXRA5, MYL9, MYLK, NID2, NNMT, NOTCH2, NT5E, NTM, OXTR, P3H1, PCOLCE, PCOLCE2, PDGFRB, PDLIM4, PFN2, PLAUR, PLOD1, PLOD2, PLOD3, PMEPA1, PMP22, POSTN, PPIB, PRRX1, PRSS2, PTHLH, PTX3, PVR, QSOX1, RGS4, RHOB, SAT1, SCG2, SDC1, SDC4, SERPINE1, SERPINE2, SERPINH1, SFRP1, SFRP4, SGCB, SGCD, SGCG, SLC6A8, SLIT2, SLIT3, SNAI2, SNTB1, SPARC, SPOCK1, SPP1, TAGLN, TFPI2, TGFB1, TGFBI, TGFBR3, TGM2, THBS1, THBS2, THY1, TIMP1, TIMP3, TNC, TNFAIP3, TNFRSF11B, TNFRSF12A, TPM1, TPM2, TPM4, VCAM1, VCAN, VEGFA, VEGFC, VIM, WIPF1, WNT5A
